Gene lists read by software from the paper's tables and supplementary files (Rummagene). Names were converted to human gene symbols, whatever the organism studied; row order is not kept.

Genes (35): ADK, BMPR1B, CSMD3, EP300, EPHA4, GBX1, GHSR, GTF3A, HIVEP1, HS6ST1, INTU, KL, LRP3, MID1, NRP2, PCDH15, PDCD4, PPM1F, PTPRC, PTPRK, RAF1, ROBO1, ROBO2, RUNX2, SEMA3A, SHOX, SLC33A1, SMOC1, SOX5, SYT7, TBCD, TOX, VEGFA, XYLT1, ZBTB32
Column: evaf162.nxml-Table_1-Category

Paper: PMC12455043
